Gene lists read by software from the paper's tables and supplementary files (Rummagene). Names were converted to human gene symbols, whatever the organism studied; row order is not kept.

Genes (5): CASP2 CASP3 CASP7 CASP8 CASP9
Column: foods-12-00140.nxml--Genes
Caption: completed on the basis of [5]. Gene-specific primers were prepared by Talen (Wuxi, China) (**Table 1**)  Real-time PCR primer sequences for studied genesβ-actincaspase-2caspase-9caspase-8caspase-7caspase-3

Paper: PMC9818144
